Paper: PMC9685839
Gene lists read by software from the paper's tables and supplementary files (Rummagene). Names were converted to human gene symbols, whatever the organism studied; row order is not kept.

Column: 12911_2021_Article_1728.nxml--Concept
Caption: The formal context of the 2**4**  Concepts in the context of colorectal cancer patientsC2C3C4C5C6C7C8C9C10……C31736C31737C31738C31739C31740
Genes (8): C12orf57, C2, C3, C4A, C5, C6, C7, C9
